Paper: PMC7254522
Source: Rummagene, which extracts columns of genes from supplementary tables. Genes are given as human symbols even where the study used another organism, and not in the table's order.

Column: ao0c00463.nxml--gene_name
Caption: were differentially expressed in the TAI-positive group, including 31 upregulated and 18 downregulated genes (**Table 3**)  Protein Spots with a Difference in Expression in the Positive Titers of the Antithyroid Antibodies in Patients’ Follicular FluidUHRF1BP1LIGKV3-15IGLV1-40IGHV1-69LTFCHGBAPODGP1BAPGA5COL11A1EEF2TCP1ORM2ITIH2CRHBPPON1MAP1BRPL8ACTG1ADARB1IGLV3-21HSPG2LMAN2TUBB3LAMA3ST13P4MGARPQRICH2MMRN2COPG2PCYOX1TNFRSF11BCILPAGTIGKV1-33IGHG4COL1A1APOBHLA-CCPEIGFBP4S100A7FGL1SPP2CDSNPXDNWDR11OLFML3FETUB
Genes (42): ACTG1, ADARB1, AGT, APOB, APOD, BLTP3B, CDSN, CHGB, CILP, COL11A1, COL1A1, COPG2, CPE, CRHBP, EEF2, FETUB, FGL1, GP1BA, HLA-C, HSPG2, IGFBP4, ITIH2, LAMA3, LMAN2, LTF, MAP1B, MGARP, MMRN2, OLFML3, ORM2, PCYOX1, PGA5, PON1, PXDN, QRICH2, RPL8, S100A7, SPP2, TCP1, TNFRSF11B, TUBB3, WDR11
